Paper: PMC6462825
Gene lists read by software from the paper's tables and supplementary files (Rummagene). Names were converted to human gene symbols, whatever the organism studied; row order is not kept.

Column: 41397_2017_5_MOESM2_ESM.xls-Supplementary_File_1-Unnamed_4
Caption: results of a literature search of the molecular mechanisms of CYP2C9 expression regulation: VDR, NR**1**  Supplementary File 1
Genes (8): CEBPA ESR1 HNF4A NR1I2 NR1I3 NR3C1 RXRA VDR
